Paper: PMC13772671
Gene lists read by software from the paper's tables and supplementary files (Rummagene). Names were converted to human gene symbols, whatever the organism studied; row order is not kept.

Column: v1.xml-Table_3-Analyte
Genes (11): IL10, EGF, IL9, CCL2, IL15, CXCL9, IL18, IL7, IL5, IL6, IL4
